Paper: PMC7940351
Gene lists read by software from the paper's tables and supplementary files (Rummagene). Names were converted to human gene symbols, whatever the organism studied; row order is not kept.

Column: fmicb-12-619460.nxml--Gene
Caption: SIGLEC1, CYP2C42, and LTF in different tissues were randomly selected for validation by qRT-PCR (**Table 1**)  Validation of selected RNA-seq-based gene expression data by qRT-PCRS100GFABP6ACAA2SLC1A4GATMCXCL2STAT3CSF3RCXCL14PPAR-γSIGLEC1CYP2C42LTF
Genes (11): ACAA2 CSF3R CXCL14 CXCL2 FABP6 GATM LTF S100G SIGLEC1 SLC1A4 STAT3

Column: Data_Sheet_1.xlsx-Supplementary_Table_1-Supplementary_Table_1_Primer_sequences_used_for_qRT-PCR
Caption: to the pig reference genome (S. scrofa 11.1) with a mapping rate of 91.62–95.07% (**Supplementary Table 6**)  Summary statistics of the RNA sequencing results  Click here for additional data file
Genes (12): ACAA2 CSF3R CXCL14 CXCL2 FABP6 GAPDH GATM LTF S100G SIGLEC1 SLC1A4 STAT3
